Paper: PMC3903529
Source: Rummagene, which extracts columns of genes from supplementary tables. Genes are given as human symbols even where the study used another organism, and not in the table's order.

Column: pone.0086469.s003.xlsx-unique_alignments-Unnamed_11
Caption: (hg 19) and those which aligned exactly (uniquely or to multiple loci) were analyzed (**Files S3**)  Deep sequencing of synaptosome small RNAs in controls vs. schizophrenia. Sheet 1: Number of total and mappable reads in each sample. Sheet 2: Reads aligning uniquely to the human genome, 15–40 nt., within an annotated RefGene locus, filtered to include only sequences expressed >10 reads in at least one sample. Shows both raw and normalized counts.(XLSX)  Click here for additional data file
Genes (637): PANK2, BAIAP3, CCNL1, EBNA1BP2, GALNT14, NHLH2, DIAPH2, XRN1, PTCD3, PTPN3, UTRN, RPL7A, AP1G1, AKAP11, LARP4, CCPG1, SNX4, PTMS, TANGO2, MYO1B, MIB1, DYNC2H1, FAF1, ARL10, MEIS2, CASKIN1, CAMTA1, PINX1, SOCS3, HECW1, ABCA2, NR6A1, SH3PXD2A, PTPRO, DTL, PSMB7, CCDC186, STK4, NRDC, NFYC, TLE3, FGF10, E2F1, SCAPER, ITPKB, TMEM9, NECTIN2, GNA14, ADGRD1, FNBP1L, BTRC, COX7C, PFKM, ATP2A3, NMNAT2, SF3B3, AQP3, GNL2, SLC49A4, CLK1, KIF5C, SUSD1, PLCH1, CHD4, RPS6KA3, NTRK2, CACNB2, CACNA2D3, RPL13A, NTRK3, TNFRSF9, PTPRT, ART1, MGAT4C, DKC1, SMAD6, CRTAC1, CADM4, NRXN1, STRN3, DROSHA, FAM184A, CFAP45, CNNM1, GPT2, CHPF2, DALRD3, INHBB, ATP5F1A, ARSK, PFKL, COLQ, CCAR1, FGF13, RARB, SEC22C, RPL32, PDE2A, LUC7L2, IKBKB, RPL4, FSHR, PHKA2, TERF2, XYLT1, HNRNPK, PLXNA4, SKIDA1, PPAN-P2RY11, BMAL1, TBC1D4, CRIM1, ZNF638, SH3TC2, EIF4H, GATAD2A, CADM2, RPS3A, USP24, TMEM132C, VAC14, SKA2, RPL5, PTPRN2, RSPO3, SKI, CPA6, TTC28, SPIN1, FOXF2, PTP4A3, MYH7B, GREM2, GNL3, HNRNPDL, MAP1B, RNF130, LAMA3, KCNH6, SPAG16, FOCAD, DNM1, KPNA4, SKP1, VWA5B1, YWHAG, SGIP1, WWP2, CUX1, LPP, CACNG7, COPZ1, DENND2A, CTC1, SCN3B, THSD4, UGGT2, SLC67A2, ERG, EVL, SGK1, SLCO5A1, SLC1A3, HHAT, SIK3, COP1, ABI2, NUFIP2, ATP2B2, AVP, TRPM3, DYM, NTNG1, HSPA8, EIF4A2, AKAP12, NDUFAF3, SPEF2, TNPO2, DHX30, SH3BP5, SMC1A, HSD17B12, OSCP1, ZRANB2, MICAL2, RPS12, EGR2, ARK2N, HIGD1A, HFM1, DLG2, RABGGTB, JMJD1C, FGF14, METTL8, PRKCA, SCD5, CNNM2, ZFHX4, RPL21, ALS2, DAPK1, KLF7, RPL30, HRH3, EEF1B2, TRPM1, EDA, ABCA13, ANKMY2, SEC24B, NRG1, CTNNAL1, PHC2, PEG3, CST3, SLIT2, PANK3, ZIM2, CYP19A1, CLU, MSN, GIPR, EEF1E1, PPM1D, WASHC2C, HUWE1, ZFHX3, TMPRSS3, NHSL2, RPS3, MOK, ACADVL, UBAP2L, POR, ADGRB3, ULK2, C1orf87, GRM8, NUCLEOLIN, LTBP1, ADAMTS8, HOXD1, C2CD4D, EXOC6B, PPIC, PRPF39, ADARB1, STARD9, PDE3B, MAP2K4, HSP90AA1, TMEM107, ROR1, SGCZ, PID1, RNF220, PARVB, RNF168, DNM3, NHERF1, ITFG1, PCBD2, PDHX, PHLDB1, DCAF6, GJB3, ARRB1, GABRA3, TOM1, SEC14L1, RCC1, PTK2, FAM78B, HTT, AGPAT3, MED24, RETREG1, ARHGEF38, PLP1, AP1B1, CNTN4, NSA2, CUL2, SCD, KIAA1217, ZNF771, EML2, MCM7, FCAR, OBSCN, RBMX, PPP3CA, RPS8, ABCC6, CEP350, GLUL, UNC13A, TOMM20, RANBP1, PON2, CKB, ATP5F1B, TCP1, PRDX5, TAFA5, MRPL3, RPL23A, UBAP2, PDE3A, HSPA9, ASAP1, SIMC1, RPL23, CCDC92, KHDC4, NDRG2, OSBP2, PARD3, AHDC1, FBXL18, TSPAN3, QKI, ANKIB1, SIN3B, CALD1, ZNF407, CLDN1, ADD3, FIG4, HECA, MYO1E, SLC43A1, TRRAP, SHLD1, GRID1, ZNF208, MLXIPL, RCL1, PUM1, EIF4A1, SREBF2, PPAN, NTM, KIAA0930, RC3H2, LIN52, POLDIP2, SMC2, ANKRD30BL, NOP56, CREBBP, DDX39B, C8orf34, MATR3, HTR2C, RALGAPA1, GFAP, SLC25A3, HPS4, HES7, CSF1, PRUNE1, ATP6V0A1, DDX54, COL27A1, PPP1R8, LTBR, RPL39, PIK3AP1, PHKB, ELMO3, TSR1, CYP26C1, PIP5K1B, UNC45B, TP53I13, TMEM245, UBA2, HDAC4, PCDH11X, GPC1, CTDSP2, NFASC, TMEM167A, CSKMT, AOPEP, CSGALNACT1, ATP5MK, TLN2, B9D1, ANKRD28, COPZ2, SLC37A3, SDCCAG8, DGLUCY, OSBPL1A, IL17D, IDS, ZBED3, UBAP1, VPS41, ANKRD44, RALA, IL1RAP, RAB3GAP2, EPHB1, CYTH4, CHLSN, POU6F2, DIPK1A, RPH3A, NSMAF, SPARCL1, FXYD1, MBP, KANSL2, CABCOCO1, DOCK1, PSEN1, SLMAP, FLI1, KDELR2, FNDC3B, ARFGAP1, AKT2, CACNG8, ROBO2, TPT1, PPP1R12B, AHCYL1, EFCAB11, SEMA7A, APOE, LRP1B, RBFOX3, BMP8B, SEMA6D, ECRG4, SCAF4, CCNDBP1, NAP1L4, SECISBP2, PPFIA1, TFEB, RYR2, ZNF282, CEP295, ATP2B4, PTPRZ1, MAP4, ENPP6, RTL1, CBR4, ABCB10, SHOC2, ITGA1, PMP2, SYT1, TPK1, HDAC9, MTUS1, SEMA6A, CLCN5, TNK2, FAM114A1, CCDC170, GLUD1, CTDSP1, ANK1, SMC4, LHFPL1, RPL17, UGT8, GTF2E1, RPS11, PACSIN1, SIDT1, ST8SIA6, EEF2, RACK1, CHD8, NSRP1, WDR75, RPSA, UBE2E1, NDE1, TUBB1, SPOCK1, TTC29, SNRPB, SPTAN1, SORCS2, ATP13A4, PTPRN, VWA5B2, GABRE, XKR6, POGZ, KIF26B, F13A1, KLHL3, INTS1, PKD1, CTNNA3, EIF4G1, PARD3B, MEST, BEX4, FBXL7, KCND3, CHST8, RPL27A, TTLL6, FHIP1A, DBI, AQP4, NCAPD2, PCSK1, ANO7, EYA4, WDR43, TOR3A, SORBS3, LIN7A, ERC2, TOMM40L, PDE4D, WDR82, DHFR, CYP2D6, ABHD12, KCNIP4, TENM4, SLC35F3, CLASP1, RGL1, CDS1, ME3, GRIN1, PPARGC1B, SMYD3, NCOA7, GREB1, SH2D5, INKA1, MAPK10, ATP10A, SULT1C3, LYPD3, RBMS3, TMEM164, FAM107A, CPE, SORCS3, SREBF1, SNX5, MTMR1, TOP2A, ATG16L1, FOXM1, EIF5, ZNF827, KATNA1, ZNF34, MEMO1, YAF2, ARPP21, SULT4A1, RNF121, EXD3, OTOF, CALCR, SBF1, SLC1A2, PPEF2, RPL3, GRIA3, GCK, CSMD1, FASTKD4, RAB40B, ODC1, OGFRL1, SYCP2L, EIF4G2, DPP10, SYN1, GJA1, RPL12, CHRM2, PEAK1, SLAIN2, IARS2, PYROXD2, PIK3CD, RFX3, GLP1R, ARB2A, GRAMD4, WIPF2, ASTN1, BCL9L, OGT, FCMR, KCNMA1, WDR33, PCBP3, SGPL1, PTK2B, CKAP5, PANK1, MAPK1IP1L, RPS2, SLC12A5, RPL13, LRRTM3, GABBR2, SERINC1, LCOR, DNMT3A, LRPAP1, SPPL3, CNOT1, ABLIM2, PPA1, R3HDM1, C1QTNF7, ATP1A2, MAGED2, EGFL7, ITPR3, CHM, CNIH3, GPC6, LMTK1
